Paper: PMC10911372
Gene lists read by software from the paper's tables and supplementary files (Rummagene). Names were converted to human gene symbols, whatever the organism studied; row order is not kept.

Column: aging-16-205479-s003.pdf-0-Target
Genes (31): PRSS53, RECK, EMX2, HSD3B7, CCDC18, HOXD4, FANCA, RASGEF1B, HOXD3, FBXL19, TFPI2, FRY, NBPF4, ORAI3, ZNF862, MC1R, NBPF6, HOXD8, HOXC13, NOD1, HOXD1, ZNF337, ZNF467, LRRC32, SPIRE2, HOXC11, G6PC1, NINL, FOXD2, HOXC6, RHD
